Paper: PMC12443318
Gene lists read by software from the paper's tables and supplementary files (Rummagene). Names were converted to human gene symbols, whatever the organism studied; row order is not kept.

Column: pone.0332512.s005.xlsx-Table_S1-Table_S1_A_list_of_RBM20_target_genes_in_the_literature
Genes (45): OBSCN, RTN4, TRDN, IMMT, FNBP1, NFIA, TPM1, CACNA1C, RALGPS1, MECP2, NEXN, ENAH, NPRL3, SLC38A10, PLEKHA5, KALRN, DST, LRRFIP1, ZNF451, FHOD3, KCNIP2, CAMK2G, PDLIM5, NTRK3, TTN, CAMK2D, MTMR1, UBE2F, MYH7, DTNA, SH3KBP1, PDLIM3, MYOM1, GIT2, SEMA6D, RYR2, SPEN, MLIP, LDB3, DAB1, LMO7, DNM3, SORBS1, APTX, TNNT2
